Paper: PMC7466449
Source: Rummagene, which extracts columns of genes from supplementary tables. Genes are given as human symbols even where the study used another organism, and not in the table's order.

Column: Table_1.xlsx-COVID-19_interacting_proteins-List_of_COVID-19_interacting_proteins_Data_is_from_Gordon_et_al_2020
Caption: 2018 in placental cells that co-express ACE2 and TMPRSS2 in first and second trimester (**Supplementary Table 1**)  Click here for additional data file
Genes (332): SLC27A2, ATP6V1A, TIMM10, CDK5RAP2, TRMT1, SEPSECS, HMOX1, MOGS, DPH5, AKAP8, NEU1, TOR1A, CSNK2A2, RHOA, NDUFAF2, PRKAR2A, PRKACA, ALG11, PIGS, TBCA, ADAM9, OS9, ERGIC1, ITGB1, GOLGA7, F2RL1, YIF1A, NHERF1, EXOSC8, NOL10, GLA, TCF12, DNAJC11, TYSND1, MPHOSPH10, MTARC1, ERC1, FOXRED2, RALA, GFER, POGLUT2, EXOSC3, LARP1, TIMM29, TRIM59, FYCO1, MOV10, SUN2, HOOK1, ELOB, ZNF503, CLIP4, SLU7, HS6ST2, GCC1, NUP210, AP2M1, EIF4E2, NDUFAF1, PRIM2, ATP5MG, RAB10, ADAMTS1, CEP43, SELENOS, VPS39, NDUFB9, NUP58, TUBGCP2, RDX, PKP2, CSNK2B, GIGYF2, TIMM10B, GRIPAP1, AAR2, UBAP2L, CLCC1, EDEM3, TLE5, IMPDH2, GDF15, PLOD2, ZC3H18, SAAL1, NPC2, NLRX1, MAT2B, CENPF, UBXN8, NUP62, NAT14, ZYG11B, NEK9, WFS1, TM2D3, RAB5C, ATE1, NUP98, RAB7A, PTGES2, WASHC4, CYB5R3, ERP44, COQ8B, ZNF318, TIMM9, POLA2, ETFA, PLAT, G3BP1, SLC30A6, HECTD1, CEP112, ALG5, SIGMAR1, PPT1, UGGT2, RBX1, MARK3, AATF, CEP135, TAPT1, GORASP1, SRP54, TOMM70, POR, SMOC1, BAG5, GOLGA3, GOLGB1, NINL, MEPCE, FBN1, MDN1, ECSIT, PDZD11, PVR, RBM41, ERO1B, TBKBP1, QSOX2, CISD3, SRP72, DCAF7, IDE, MTCH1, TARS2, SLC30A7, RAB8A, GHITM, BRD2, GPAA1, MIB1, RAE1, DCAKD, AP2A2, DPY19L1, VPS11, CSDE1, NARS2, AGPS, PITRM1, THTPA, TMEM39B, TLE3, BRD4, DDX10, SIL1, ATP1B1, PLEKHF2, NIN, BCKDK, NUP54, UBAP2, CYB5B, PRRC2B, IL17RA, PCSK6, NUP214, SCCPDH, DCTPP1, TBK1, RAB2A, REEP6, G3BP2, ABCC1, PABPC1, HSBP1, NGDN, ARF6, FKBP7, POLA1, AASS, MAP7D1, PPIL3, ZC3H7A, PABPC4, RETREG3, RBM28, MRPS5, FAM162A, ELOC, NSD2, CIT, MARK2, SCAP, FBXL12, AP3B1, GGCX, TUBGCP3, SPART, CEP350, ATP6AP1, ZDHHC5, HS2ST1, PIGO, EIF4H, LOX, LARP7, CRTC3, PLD3, PRIM1, USP13, NUTF2, RAB14, CHPF2, MARK1, AKAP8L, SDF2, RIPK1, SNIP1, PMPCA, ACAD9, GGH, NDFIP2, SLC30A9, FASTKD5, RNF41, FAM8A1, STC2, COL6A1, STOML2, LMAN2, SLC44A2, DDX21, LARP4B, RTN4, TOR1AIP1, C1orf50, PCNT, ACADM, EXOSC2, JAKMIP1, PDE4DIP, MRPS25, EXOSC5, CEP68, ANO6, SIRT5, FBLN5, SLC25A21, CCDC86, HEATR3, CUL2, REEP5, ATP13A3, CEP250, NGLY1, GCC2, ERMP1, GPX1, CHMP2A, STOM, FKBP15, ERLEC1, USP54, ARL6IP6, POFUT1, RAB18, COMT, FBN2, GRPEL1, SBNO1, ACSL3, GOLGA2, BCS1L, BZW2, GNB1, EMC1, RAP1GDS1, INTS4, COLGALT1, SCARB1, MRPS27, GTF2F2, TLE1, DNMT1, SRP19, HYOU1, TMED5, AKAP9, RAB1A, PTBP2, HDAC2, CHPF, RPL36, RRP9, PUSL1, CNTRL, PRKAR2B, NUP88, MYCBP2, TIMM8B, PLEKHA5, PMPCB, NPTX1, TMEM97, UPF1, MFGE8, FKBP10, GNG5, FAR2, INHBE, MIPOL1, POGLUT3, PSMD8, MRPS2, DNAJC19, TSLIG3A, CWC27, ALG8

Column: Table_1.xlsx-Genes_for_ESCRT-List_of_genes_involved_in_ESCRT_Data_is_from_Ahmed_et_al_2019
Caption: 2018 in placental cells that co-express ACE2 and TMPRSS2 in first and second trimester (**Supplementary Table 1**)  Click here for additional data file
Genes (27): CHMP3, VPS25, VPS28, STAM2, VPS36, SDK1, IST1, VTA1, CHMP1B, TSG101, SNF8, CHMP4B, HGS, CHMP4A, CHMP4C, STAM, VPS37A, VPS4A, MVB12A, VPS4B, VPS37B, VPS37C, CHMP6, CHMP2B, MVB12B, CHMP2A, CHMP1A

Column: Table_1.xlsx-Genes_for_viral_replication-List_of_genes_involved_in_SARS_virus_replication_in_host_cells_Data_is_from_Wilde_et_al_2017
Caption: 2018 in placental cells that co-express ACE2 and TMPRSS2 in first and second trimester (**Supplementary Table 1**)  Click here for additional data file
Genes (30): HNRNPAB, PABPC4, NONO, ZCRB1, ACO1, SND1, ANXA2, HNRNPA0, DNAJA1, HSPA1A, DNAJA2, HSPA1L, ACO2, DNAJA4, EPRS1, HSPA5, HSPA2, PABPC3, HNRNPA2B1, RARS2, DNAJA3, SYNCRIP, HSPA6, HSPD1, HSPA14, HNRNPU, PTBP2, HNRNPA3, PABPC1, HSPA1B

Column: Table_1.xlsx-Cluster_Gene_List-List_of_ACE2_TMPRSS2_viral_response_genes_clustered_in_STB_and_EVT
Caption: 2018 in placental cells that co-express ACE2 and TMPRSS2 in first and second trimester (**Supplementary Table 1**)  Click here for additional data file
Genes (295): RANBP2, POLR1H, ITGA4, BAK1, HAVCR2, APOBEC3D, SOCS1, FCGR3A, SAMHD1, CCL2, MAPK1, CEBPA, SP1, IRF5, NUP153, ACE2, TLR4, CHUK, MELK, FAS, CXCR1, VDR, DNMT3A, ERN1, MTOR, IL21, BIK, C3, NR5A2, TGFB1, CCL4, IL10, ERCC3, ZBP1, CD80, VIM, AICDA, IKZF1, HCFC1, SIRT1, CDKN2A, HDAC6, TLR3, PLG, CHMP4B, OASL, RNASEL, ICAM4, PPP3R1, CCNT1, IL12A, FYN, CDK9, MICA, CD209, MUC1, IL7, CCL8, HIF1A, SETD2, MAP3K14, MAPT, KAT2B, SNCA, TRIM28, APOBEC3B, TLR2, CXCR4, DYRK1A, CCNA2, ATM, DDX11, TRIM32, DEFB1, EP300, CCR2, ZC3H12A, IRF8, KDM1A, CFH, TIAL1, MMP9, CCL3L1, HLA-DRB1, PI4KA, TNFRSF1B, TP53, CREBBP, G6PD, PF4, IL7R, RPS6KA4, BCL2, CDK2, DCAF1, PPIB, LGALS9, OSM, SPRED1, AKT1, XPO1, SLC40A1, HRAS, CIITA, CBFB, BACH2, DHX58, CCL3, NUP62, NUP214, IFNG, PSIP1, BCL2L11, IFNL1, FCN2, CASP3, INPP5E, CR1, ACTC1, SRF, HNF1A, MAVS, STAT6, IRF7, TNFRSF14, PROX1, AIM2, BCL2L1, IL6, KLRK1, KRAS, TNIP1, APOBEC3F, MICB, CDK1, CALCA, UVRAG, FKBP5, CD8A, IFNB1, ATG16L1, HGF, IKBKG, FCGR2A, MBL2, TNFRSF4, ELAVL1, TFAP4, CTCF, NECTIN1, LTA, APOBEC3A, IFI16, P2RX7, IFNL3, STAT5A, CIB2, LAIR1, PTGS2, FASN, NEDD4L, MAPK8, DICER1, SRC, ANP32A, ATR, DEFA1, KPNB1, TRAF6, USF1, XRCC1, TBC1D20, PIK3CA, IL15, MRC1, TLR8, INPP5K, RXRA, IGF2R, IL4, IDO1, TNF, APOE, ITGB2, GC, CREB1, CD38, STAT5B, IL36G, TRDMT1, TLR9, TRIM8, HAMP, IL22, PRKCD, TLR7, CAMP, CACNA1C, TNFRSF6B, ABCE1, RIPK1, APOBEC3C, IL32, PRKCA, FADD, NFKB1, CTDP1, LILRB1, NCAM1, IL1A, CSK, TBP, IL12B, RNF216, ROCK2, EFNB2, RSAD2, IL13, KAT2A, IL2, HMGA2, RPS6KA5, CLEC4M, CXADR, CRTC3, METTL3, APOBEC3G, GAS6, HLA-DQB1, AGO2, PRKCZ, MYD88, IL24, HSPA6, NOD2, KPNA2, TRIM22, FOXP3, IL17A, FPR2, SLC10A1, VEGFA, NLRC5, LTF, NLK, CCR5, PLD2, TET2, ABCG2, CCND1, SERPINA1, ERCC5, HLA-DRA, DDX39B, ERBB2, TYRO3, PDCD1, CD4, NLRP1, HLA-A, WDR5, BECN1, RBM38, SLC29A1, CXCL8, TICAM1, USP7, VAPB, IFNA1, GRK2, HNF4A, IFNA2, ICAM1, IL33, NUP98, TRIM5, GZMB, MIF, ITGB3, IL18, CCL1, PLA2G4A, CYP3A4, HTR2A, PML, IRAK1, IFNL4, TERT, CR2, CTLA4, ADARB1, DEFA5, TBX21, POU2F3, CXCL10

Column: Table_1.xlsx-Cluster_Gene_List-Unnamed_1
Caption: 2018 in placental cells that co-express ACE2 and TMPRSS2 in first and second trimester (**Supplementary Table 1**)  Click here for additional data file
Genes (79): UBQLN1, G3BP1, HACD3, SRPK1, CPSF6, IRF3, DHX9, BRD4, RELA, CCL5, CEBPG, NONO, HNRNPA1, TUFM, TARBP2, HDAC1, HSPA1B, EGR1, EIF2S1, CEBPB, SUMO3, LDLR, DNM2, STAT2, EIF4E, SFPQ, TBK1, HSPA1A, ADAR, HSPD1, TNFRSF1A, MATR3, KLF4, ATG5, TNFAIP3, CTNNB1, RAB6A, PAK1, PRKDC, RPS6KB1, PPP1CA, CD274, MAP3K7, PTPN2, SCARB1, VCP, FMR1, SRPK2, TIA1, STOM, TNPO3, PPIE, PRKRA, EIF4G1, SNW1, PTBP1, UBE2I, SMARCB1, HNRNPU, CASP7, TXNRD1, SLC3A2, CREB3, PIN1, HNRNPD, CDKN1A, STAT3, PHB1, IFNAR1, PTEN, IRF1, DAG1, S100A9, HSPA4, EGFR, RAD21, NFAT5, TPR, NFE2L2

Column: Table_1.xlsx-Cluster_Gene_List-Unnamed_2
Caption: 2018 in placental cells that co-express ACE2 and TMPRSS2 in first and second trimester (**Supplementary Table 1**)  Click here for additional data file
Genes (33): STAT1, CD81, TGFBR2, MAP2K1, DNMT1, EIF2AK4, MYC, SLC1A5, SLPI, SKP2, PSMB8, SP100, SORBS3, RB1, IFIT1, FGFR1, HLA-B, HLA-C, PPARG, PARP1, APOL1, PTK2, MAPK3, JAK1, MX1, SOCS3, RIGI, ZFP36, OAS1, EIF2AK2, IFIH1, SP110, JUN

Column: Table_1.xlsx-Cluster_Gene_List-Unnamed_3
Caption: 2018 in placental cells that co-express ACE2 and TMPRSS2 in first and second trimester (**Supplementary Table 1**)  Click here for additional data file
Genes (59): CAV2, GAPDH, HSPA8, FUCA2, MMP2, RHOA, ANXA2, POLR2K, BAD, CD55, SOD1, RAN, FOS, PABPC1, SERPINE1, ANXA1, XRCC5, LAMTOR5, HLA-G, SRSF3, CFL1, HNRNPK, IFITM3, IFI27, EBI3, HMGB1, TXN, CALR, PPIA, PVR, GRB2, DPP4, TNFSF10, SLC2A1, HSPA5, TCF7L2, HSP90B1, LGALS3, CD46, HSP90AB1, CTSB, RAC1, TIMP1, HSP90AA1, SSB, MAP1LC3B, CDC42, DDX5, RAB7A, UBE2L3, AP2M1, PCBP1, DDX3X, XRCC6, SQSTM1, GSN, CAV1, SUMO2, IL6ST
